Paper: PMC7131892 (part 20 of 222)
Gene lists read by software from the paper's tables and supplementary files (Rummagene). Names were converted to human gene symbols, whatever the organism studied; row order is not kept.

Column: NIHMS1554664-supplement-Sup_DataSet_5.xlsx-GO_BD-Unnamed_101
Caption: top of the list by performing an incremental enrichment analysis (Methods, see Supplementary Data 4–**5**)  Supplementary Data 5 Gene ontologies of brain disorder risk genes based on cMAGMA
Genes (61): ACOX2, AMIGO1, APC, ARRDC3, ATP5MG, BACH1, BOD1, CADM4, CD36, CD79A, CDKN2D, CFHR5, CHRNA5, CLN3, CRHBP, DAB2IP, DPAGT1, E4F1, EEF1AKMT3, EFNB2, ELP3, EPHA7, ERCC6, GAPDH, GNL3, GPI, HNMT, INS, ISCA1, LEP, LGSN, LIMD1, MED26, MRPL51, NAP1L1, NOC2L, NPY4R, NUP98, OPRL1, PCLO, PRKN, PROX2, RAG2, RFC3, RGS9, RORB, RPTOR, SAMTOR, SH3PXD2A, SHLD1, SYT9, TCF12, TMEM165, TMEM225, TNFAIP3, TNFRSF10B, TNR, TP53I13, TUBGCP2, ZNF350, ZP3

Column: NIHMS1554664-supplement-Sup_DataSet_5.xlsx-GO_BD-Unnamed_102
Caption: top of the list by performing an incremental enrichment analysis (Methods, see Supplementary Data 4–**5**)  Supplementary Data 5 Gene ontologies of brain disorder risk genes based on cMAGMA
Genes (57): ADCY4, AKT2, ATPSCKMT, BLOC1S2, BMP4, CCK, CCL8, CCNE1, CD63, CGA, CHRNA7, CLIP1, CTNNB1, DDB1, DERL1, DHCR7, DSN1, DZIP1, ERN2, ESRRB, GABRG3, GCGR, GLRA1, GPD1, HMGB1, HMGCS2, INPP5D, KCNJ11, KDELR1, METTL8, MTRF1L, NCOA2, NFKBIZ, NLGN1, NPBWR2, NPHP3, PCGF6, PPME1, PPP1R9B, PTGES3, PTK2B, PTPN2, RAP1A, RARS2, RGS8, RPF2, SASH1, SLFN11, STT3A, TERT, TNFRSF11A, TRPV2, TSNARE1, UBQLN1, VAMP8, VIRMA, ZC3HAV1

Column: NIHMS1554664-supplement-Sup_DataSet_5.xlsx-GO_BD-Unnamed_103
Caption: top of the list by performing an incremental enrichment analysis (Methods, see Supplementary Data 4–**5**)  Supplementary Data 5 Gene ontologies of brain disorder risk genes based on cMAGMA
Genes (54): ALCAM, ARHGEF2, ATP5PD, B4GALNT1, BCL11A, CD36, CD55, CIDEA, CLCF1, CLN3, CPLX2, CPN1, CPT1C, CTCFL, DCP2, DOCK10, DYRK1B, ERBB2, ETS2, FAM20A, FBH1, G3BP1, GDNF, GRXCR1, ITGA7, JAK3, KCNK4, KIF3A, LATS2, MDM2, METTL2B, MYH1, MYO18A, MYO5A, NAA35, NAPRT, NUP107, NUP214, PRKAR2A, RCE1, SCARA3, SLC24A5, SNX3, SPRED2, SUV39H2, SYT12, TGFB1, THRA, TLN1, TNFRSF8, TOP2A, WRN, YKT6, ZFHX3

Column: NIHMS1554664-supplement-Sup_DataSet_5.xlsx-GO_BD-Unnamed_104
Caption: top of the list by performing an incremental enrichment analysis (Methods, see Supplementary Data 4–**5**)  Supplementary Data 5 Gene ontologies of brain disorder risk genes based on cMAGMA
Genes (55): ABHD17C, AKT1, ANXA6, B3GALT1, CACNA1E, CCT2, CDK1, CDK6, COG3, CREB3L1, CXXC1, DDB2, DDIT4, DEFB114, DNAJB2, DNAJB5, ECM2, EIF4G1, ELF1, ELFN1, EXOC2, FOXK2, GALR3, GPRC5C, HAS1, HIVEP3, IFNW1, LLGL1, MAP1B, MCM3, MDM4, MRPL18, MTRR, MYCL, MYO5A, MYOG, NAT10, NEK7, NHERF1, PBK, PIAS4, PNRC1, PSD2, PTPN2, QNG1, RAC1, RCVRN, RELN, SERPINE2, SLC39A10, SMDT1, TEK, TNKS, UBE3B, XXYLT1

Column: NIHMS1554664-supplement-Sup_DataSet_5.xlsx-GO_BD-Unnamed_105
Caption: top of the list by performing an incremental enrichment analysis (Methods, see Supplementary Data 4–**5**)  Supplementary Data 5 Gene ontologies of brain disorder risk genes based on cMAGMA
Genes (55): ABCD2, ACSL1, ADGRG3, ADIPOQ, ALDH5A1, ARRB1, ATR, C9orf72, CCL21, CD14, CIDEB, CTNNB1, DAB2IP, EGR1, ERCC5, ERF, FEN1, GALNT5, GRIN2A, HAUS1, HOXB13, IL10, IL1A, INSR, ISYNA1, KLHL2, LAMTOR3, LBP, LFNG, LMO4, LY86, MIF, MTUS2, MYO1C, NF1, NFIC, PCK1, PDLIM1, PIGG, PIM3, RAB29, RAF1, RNF121, RNF8, SEC24C, SETD9, SND1, SNRPB, STAT3, TAF5L, TNFSF11, TRMT10B, TTBK1, WFIKKN1, ZNF335

Column: NIHMS1554664-supplement-Sup_DataSet_5.xlsx-GO_BD-Unnamed_106
Caption: top of the list by performing an incremental enrichment analysis (Methods, see Supplementary Data 4–**5**)  Supplementary Data 5 Gene ontologies of brain disorder risk genes based on cMAGMA
Genes (54): ACADL, ARRB1, ATP5ME, BCL6B, CARD11, CARNMT1, CASP1, CDC20, CLU, CNTN2, CRYAB, CXCL12, DMRT2, DOLK, DYNLT1, EPC2, ERCC4, GMFB, GSK3A, H3-4, HNRNPU, IFNE, IL12A, IL12B, IL33, INA, INSR, IP6K1, ITPKA, JTB, KIF13B, LDLR, MICAL2, MRPL2, MYH8, MYO5A, PAN2, PRMT1, RORC, RPUSD4, SELENOM, SGCE, STX19, TBC1D9, TBX2, THBS1, TMEM176B, TMEM8B, TNFSF9, TTK, UCHL1, UGGT1, ZBTB20, ZNF85

Column: NIHMS1554664-supplement-Sup_DataSet_5.xlsx-GO_BD-Unnamed_107
Caption: top of the list by performing an incremental enrichment analysis (Methods, see Supplementary Data 4–**5**)  Supplementary Data 5 Gene ontologies of brain disorder risk genes based on cMAGMA
Genes (53): ACSS1, ADCY7, ANKLE2, APOE, CCNB1, CD70, CNIH2, CPLX3, DAG1, DNAAF1, EMG1, ERBB4, EXOC3L1, FEN1, GAS6, GCHFR, GLI3, GNRH1, HARS2, HEMK2, HTT, IL2, ITGB3, KCNQ3, LIF, LPXN, MAGEF1, METTL3, MYH10, NOCT, OGDH, PASK, PFKFB3, PFN1, PNP, PREB, PROX1, RAD50, RFX5, RNASEL, RNF144B, RPS27A, SELENOK, SP4, SPG7, ST6GALNAC4, TDG, THBS1, TSHZ3, USP47, ZDHHC4, ZFP36L1, ZNF281

Column: NIHMS1554664-supplement-Sup_DataSet_5.xlsx-GO_BD-Unnamed_108
Caption: top of the list by performing an incremental enrichment analysis (Methods, see Supplementary Data 4–**5**)  Supplementary Data 5 Gene ontologies of brain disorder risk genes based on cMAGMA
Genes (52): AASDH, ADAM10, ARC, ATF3, BMPR1B, BRAT1, CAMSAP2, CCR2, CD3E, CORO1C, CREB3L4, CTC1, DCP1B, DPM2, DYNC1I1, EPAS1, ERBB4, EXOC3, EXOSC10, FOXP1, HES7, HOXD10, HSF1, HSPA9, ICAM2, IFNA10, ITGA11, LYN, MAS1, MBOAT4, MRPL44, NMT1, PARP16, PGK2, POLH, PPP2CA, PTPN11, PTPN22, RALB, SCN10A, SORL1, STAR, TBC1D19, TFEC, TMBIM6, TNFSF14, TNFSF8, TPT1, TRMT5, TRUB1, WDR4, ZNF639

Column: NIHMS1554664-supplement-Sup_DataSet_5.xlsx-GO_BD-Unnamed_109
Caption: top of the list by performing an incremental enrichment analysis (Methods, see Supplementary Data 4–**5**)  Supplementary Data 5 Gene ontologies of brain disorder risk genes based on cMAGMA
Genes (52): AMPD2, BUD31, CALM3, CARD9, CNR1, CRH, DCP2, DGKQ, DLL4, DRC4, EIF4E, EMILIN1, EN1, ERN1, GATA2, GATA3, GATAD2B, GHSR, HLCS, HYAL4, IFT172, INS, INSR, KAT7, LILRB2, LRRC59, MACROH2A1, MAPK8IP3, MTOR, MYH11, MYOG, NHEJ1, NR3C1, PRDM7, PRMT2, RAPGEF2, RBCK1, RDX, RNASEH2B, RNF138, RPUSD2, SCRIB, SEC31A, SLC35C1, STAC3, STAT1, TET1, TLR9, TMED9, TRIAP1, TRPV4, ZSCAN4

Column: NIHMS1554664-supplement-Sup_DataSet_5.xlsx-GO_BD-Unnamed_110
Caption: top of the list by performing an incremental enrichment analysis (Methods, see Supplementary Data 4–**5**)  Supplementary Data 5 Gene ontologies of brain disorder risk genes based on cMAGMA
Genes (51): A3GALT2, ADIPOQ, AEBP1, AKT1, ALG10, APH1B, ARPC3, ASTN2, BAAT, BARD1, CHMP3, CSNK1A1, CTSC, DPM3, FOXO3, GRIN2A, HOXA7, IL40, ITGAV, KASH5, KCNQ5, KDM4B, LEPR, LRRK2, MIF, MSX1, MYADM, MYO18B, NAE1, PCCB, PGAM1, PPID, PPP3CB, RAMP2, RNF185, RPTOR, SOX15, SPAM1, SSBP2, TBR1, TFB2M, TNFAIP2, TNFAIP6, TNKS, TRAF2, TRMT61A, TTBK1, UPF2, VDAC1, WDR33, YWHAE

Column: NIHMS1554664-supplement-Sup_DataSet_5.xlsx-GO_BD-Unnamed_111
Caption: top of the list by performing an incremental enrichment analysis (Methods, see Supplementary Data 4–**5**)  Supplementary Data 5 Gene ontologies of brain disorder risk genes based on cMAGMA
Genes (51): ALKBH3, APOA5, ARRB1, ATP4B, BBS7, BCL2, BPGM, C4BPA, CACNA1B, CALR, CARM1, CDH15, CGGBP1, DGUOK, DPY30, ENPEP, EXO1, FZD2, GALNT6, GTF2B, HCN3, HDAC1, HDAC2, IFNA2, INPP5J, KAT2B, KLF2, KLHL21, LRRK2, LYN, METTL16, MOGAT3, MYL2, NCBP1, NEUROG3, NPS, PARS2, PARVG, PPARG, PSRC1, ROR1, RPE65, RPS3, SH3PXD2A, SLX1B, ST18, TLE4, TMBIM6, TRIM32, UHMK1, VTN

Column: NIHMS1554664-supplement-Sup_DataSet_5.xlsx-GO_BD-Unnamed_112
Caption: top of the list by performing an incremental enrichment analysis (Methods, see Supplementary Data 4–**5**)  Supplementary Data 5 Gene ontologies of brain disorder risk genes based on cMAGMA
Genes (50): ADAM10, AKT3, APOA4, ASH2L, ATXN1L, BCL11A, C4BPB, CENPA, CPE, DAPK1, DBT, DHX36, DRD2, EDF1, EGF, EGR2, EHMT1, ENPP2, ENPP7, EXT1, FZD9, GCNT3, GDF15, HESX1, HOOK1, IMPDH2, IRS2, KCNJ11, MBTPS1, NAA30, NDUFS7, NR6A1, PAN3, PARD3, PEX14, PPFIA2, PRKAG2, PSEN2, RAMP1, RHNO1, RXRA, SPN, TNFRSF19, TOPBP1, TRIM62, TRUB2, TTLL10, ULBP1, WDR82, ZMIZ1

Column: NIHMS1554664-supplement-Sup_DataSet_5.xlsx-GO_BD-Unnamed_113
Caption: top of the list by performing an incremental enrichment analysis (Methods, see Supplementary Data 4–**5**)  Supplementary Data 5 Gene ontologies of brain disorder risk genes based on cMAGMA
Genes (49): ACADL, ACVRL1, ADA, ADIPOQ, APOD, APTX, ATF1, ATR, BHLHE41, CAP2, CHEK2, CIRSR, CRTAM, CSF3, CYP17A1, FURIN, GCK, HADHB, HDGF, LAMA5, MADD, MBNL1, MYO1G, NACC2, NSUN5, ORC2, PDLIM1, PFAS, POC1A, PRDX1, PRICKLE1, PRMT9, PTGIS, RELA, RPL11, SHANK3, SLC4A10, SPPL2C, SSTR4, ST8SIA2, SUCLG1, TAOK2, UBE2J1, URM1, UVRAG, VWC2, ZFP36, ZNF589, ZP4

Column: NIHMS1554664-supplement-Sup_DataSet_5.xlsx-GO_BD-Unnamed_114
Caption: top of the list by performing an incremental enrichment analysis (Methods, see Supplementary Data 4–**5**)  Supplementary Data 5 Gene ontologies of brain disorder risk genes based on cMAGMA
Genes (49): ADRB3, APOBEC1, ATR, CATSPER4, CCNE2, CDK5RAP2, CLIC5, CLN3, CREB3L4, CYC1, DDX4, DNASE2B, DNMT1, DRD2, DUS2, EHD1, FOXQ1, GALK1, GATA3, GMPS, GPAT3, IFNA1, IL1B, ITGB7, KAT2A, LRP1, MAD2L1, MAPK8IP3, MMACHC, MRPL19, MTOR, MYOD1, NR4A1, ORC4, ORM2, PHLDA2, PMM2, PRDM12, PRDM9, PROX1, PTPRF, RAB5A, SEC11A, STMN1, SYT15, TCF7L2, TIRAP, TMTC3, ZNF93

Column: NIHMS1554664-supplement-Sup_DataSet_5.xlsx-GO_BD-Unnamed_115
Caption: top of the list by performing an incremental enrichment analysis (Methods, see Supplementary Data 4–**5**)  Supplementary Data 5 Gene ontologies of brain disorder risk genes based on cMAGMA
Genes (49): ACSL6, ADAM15, APBB3, BRCA2, C3, CACUL1, CARHSP1, CEP44, CHST4, CNR1, CR1L, DET1, DHTKD1, ENO3, ERCC4, EXOC3L4, FBLN5, GPM6A, HACD4, HDAC5, HOXC13, HSF1, HSPE1, KIF12, LCMT2, MSGN1, NMUR2, NOL3, NRXN2, NSL1, OBSL1, ORM1, PDIA6, PLCB1, PLCG2, PLPP6, PNPT1, POLD4, RIC8B, RYR1, SAMTOR, STK11, SUFU, SYNE1, TDG, TMEM108, TRIM28, TXNDC17, ZNF219

Column: NIHMS1554664-supplement-Sup_DataSet_5.xlsx-GO_BD-Unnamed_116
Caption: top of the list by performing an incremental enrichment analysis (Methods, see Supplementary Data 4–**5**)  Supplementary Data 5 Gene ontologies of brain disorder risk genes based on cMAGMA
Genes (48): ABRAXAS2, AFG3L2, ATP2A1, AURKB, BATF3, BTRC, CARD11, CENPF, DHRS7B, DNMT1, DPYSL3, E2F7, EIF4G2, ERCC4, FFAR2, FITM2, FURIN, GABRA2, GALNT1, GLRA3, GRM1, HHEX, HNRNPU, IQGAP1, KANSL2, KMT2A, LAMA2, LRPPRC, MARVELD3, MED13, METTL2B, MRPL1, MRPL37, PARPBP, PLVAP, PREX1, PRKAG1, PRLR, RAMP2, RXFP2, SACM1L, SLC25A11, SNAPIN, SPAG8, SYT3, TLR9, TNFAIP3, UBXN4

Column: NIHMS1554664-supplement-Sup_DataSet_5.xlsx-GO_BD-Unnamed_117
Caption: top of the list by performing an incremental enrichment analysis (Methods, see Supplementary Data 4–**5**)  Supplementary Data 5 Gene ontologies of brain disorder risk genes based on cMAGMA
Genes (49): ACP4, ADSS1, ARG1, ASS1, ASZ1, C1QBP, CCR7, CDH13, CERS5, CNR1, CPLX3, CPNE5, CRHBP, CTC1, CTCFL, DBN1, DBR1, DDX6, DPPA3, EPHB2, FOXN1, GPAA1, GRIN3A, HSPD1, KAT2A, KIF13A, LCAT, LILRA4, LRRC8B, MAP3K7CL, MBP, MECR, METTL15, NKD1, NPC1, NPM1, NR4A2, NTRK1, PLK1, PRKAA1, RALB, RIMKLB, RIT2, RPA2, TOM1L1, TRIM23, TRMT10B, ZNF202, ZNF304

Column: NIHMS1554664-supplement-Sup_DataSet_5.xlsx-GO_BD-Unnamed_118
Caption: top of the list by performing an incremental enrichment analysis (Methods, see Supplementary Data 4–**5**)  Supplementary Data 5 Gene ontologies of brain disorder risk genes based on cMAGMA
Genes (48): ACAP2, ACSM1, ADPRS, ALDOC, ASGR1, ATP6V0A2, AURKB, CACNA1E, CBL, CCL25, CD3E, CSNK1D, CSNK1G2, DLL1, DNA2, ELOVL2, FEZF2, FLOT2, GLRA1, GOLGA2, GRIA4, IL2, KAT2B, MED31, MIF, MOV10, MYO7A, NAA30, NRARP, NRG1, NSD1, PDPK1, PLK2, PRKACB, PRMT7, RAB17, RAMAC, RHBDD1, RUVBL2, SGIP1, SLX4, SP2, STAG1, TICAM1, TOB1, TOX2, TRIM32, VAMP2

Column: NIHMS1554664-supplement-Sup_DataSet_5.xlsx-GO_BD-Unnamed_119
Caption: top of the list by performing an incremental enrichment analysis (Methods, see Supplementary Data 4–**5**)  Supplementary Data 5 Gene ontologies of brain disorder risk genes based on cMAGMA
Genes (47): AKT1, BCAS3, BTG1, CEBPG, CNOT6L, CNOT8, DCLRE1B, DLL1, DUS1L, ECT2, EFNB2, ESCO1, FBXW7, GALNT2, GPR20, GRIN3A, GSTM1, IFNA7, IL17B, KATNAL2, KMT5C, LRP8, MARS1, MC1R, METTL3, N4BP3, NECTIN1, NFKB1, NSMCE3, NUMA1, PPARA, RBPJL, RPTOR, SMARCD2, SNAPIN, SRC, SREBF2, SRPRB, TNFAIP3, TNNC1, TRAF3, TTBK1, UCHL1, VPS4B, WARS2, ZNF668, ZSCAN4

Column: NIHMS1554664-supplement-Sup_DataSet_5.xlsx-GO_BD-Unnamed_120
Caption: top of the list by performing an incremental enrichment analysis (Methods, see Supplementary Data 4–**5**)  Supplementary Data 5 Gene ontologies of brain disorder risk genes based on cMAGMA
Genes (46): ACSF2, ACTR1B, BLM, BMP4, CCN2, COP1, CPLX2, CTNNB1, CUL4A, DNMT3A, DYDC2, ENTPD5, FNIP1, GRB7, GSTM3, HYAL3, IFT54, KAT2A, KIF5A, KIT, KLF10, KRAS, MANBA, MAPK15, MINK1, MRPS15, NOS1AP, NPRL2, NUSAP1, PARP1, PIAS3, PUSL1, RNF175, SACM1L, SAT2, SGMS1, SOX4, ST6GAL2, TARDBP, TCF7L2, TDRD9, THAP11, TRMT61A, VWF, ZBTB16, ZFP36

Column: NIHMS1554664-supplement-Sup_DataSet_5.xlsx-GO_BD-Unnamed_121
Caption: top of the list by performing an incremental enrichment analysis (Methods, see Supplementary Data 4–**5**)  Supplementary Data 5 Gene ontologies of brain disorder risk genes based on cMAGMA
Genes (47): ACADM, ACTR3, ADORA2A, AKT1, ATG7, BMAL1, BRAF, CALCA, CERS2, CHUK, COL5A2, DCUN1D3, DOC2B, ELP5, ENO4, GALNT13, GALNT7, GDF5, GNAQ, HELLS, IFNA14, INPP5K, ITGA10, KMT2D, MEN1, MTCL1, OAZ3, PHF12, PIK3R1, POLG, PPFIBP1, PSD2, PSEN2, PSMD14, RBPMS, RUNX2, SACM1L, SLC27A4, SLC35B4, SLX1B, SPP1, SSBP3, TIRAP, TPP2, TRIM25, TUBGCP4, ZBTB5

Column: NIHMS1554664-supplement-Sup_DataSet_5.xlsx-GO_BD-Unnamed_122
Caption: top of the list by performing an incremental enrichment analysis (Methods, see Supplementary Data 4–**5**)  Supplementary Data 5 Gene ontologies of brain disorder risk genes based on cMAGMA
Genes (45): ADA, APC2, ATP1B1, BCL11B, CATSPERZ, CCNB1, CCT8, CD36, DTL, DYNC1I1, E2F6, ETS2, FN1, GCM2, GNRH1, GPS2, HACD2, HARS1, HMGCL, IFNA13, IGFBP1, IL23A, KANSL1, KRT18, LIPT1, LRPPRC, MBD2, MBOAT2, NOC2L, NOP10, PARN, PCMTD1, PIP5K1A, PLXNA4, POMGNT2, PPARGC1A, PSMA1, RACK1, RGS14, TRIM32, TRIM6, TRMT61B, UBASH3B, VAV2, ZNF830

Column: NIHMS1554664-supplement-Sup_DataSet_5.xlsx-GO_BD-Unnamed_123
Caption: top of the list by performing an incremental enrichment analysis (Methods, see Supplementary Data 4–**5**)  Supplementary Data 5 Gene ontologies of brain disorder risk genes based on cMAGMA
Genes (44): ADAM15, ANGPT1, B3GAT1, BMPR2, CACNA1B, CHI3L1, DNAJB12, ELMOD3, HSPD1, HTATIP2, IFNA17, IGF2BP1, ITFG2, ITM2C, JTB, LBP, LCMT2, LRRFIP1, MACF1, MME, MRM3, MUC4, NAT8, NKD2, NOB1, NR4A3, NRG1, NSUN4, NUP43, OGDHL, PAXBP1, PEA15, PTPN6, RAD51D, SACM1L, SHISA9, SORT1, SPTBN1, THUMPD3, TRIM54, TTLL6, UMOD, ZEB2, ZNF639

Column: NIHMS1554664-supplement-Sup_DataSet_5.xlsx-GO_BD-Unnamed_124
Caption: top of the list by performing an incremental enrichment analysis (Methods, see Supplementary Data 4–**5**)  Supplementary Data 5 Gene ontologies of brain disorder risk genes based on cMAGMA
Genes (43): ADGRB3, APRT, CENPL, CERS1, CIART, CKAP2L, CNBP, DARS2, DRD2, ECE2, ELAC1, ELANE, ESRRB, GBGT1, ICOSLG, IL10RB, ITM2B, KIF11, LDLR, LIPT1, LPXN, LRP8, LTBR, METTL15, MLPH, NFAM1, PAEP, PIWIL4, PLK2, POSTN, RAB13, RAB3GAP1, RNF139, RNF6, SERPINH1, SIAE, SOX21, STK38, TRMT112, USP7, VANGL2, WDPCP, WNT3A

Column: NIHMS1554664-supplement-Sup_DataSet_5.xlsx-GO_BD-Unnamed_125
Caption: top of the list by performing an incremental enrichment analysis (Methods, see Supplementary Data 4–**5**)  Supplementary Data 5 Gene ontologies of brain disorder risk genes based on cMAGMA
Genes (44): APOE, ARL3, CCN6, CCND1, CHTOP, CORIN, CREB1, CTPS1, DGKI, DHX9, DUSP19, EDNRB, FAM161A, GOLGA7, GRIN2B, HYOU1, IFNA4, IFNG, INHBA, IRF1, ISG20L2, KIRREL3, LYN, MTO1, NIBAN2, PARP1, PHLDB2, PLCL2, RAMAC, RNF217, SERPINB13, SHLD3, SLX4, SOS1, ST3GAL4, ST8SIA6, STYXL1, TEX14, TNFSF11, TRMT10C, UQCC3, WIPF1, ZBTB7B, ZFPM2

Column: NIHMS1554664-supplement-Sup_DataSet_5.xlsx-GO_BD-Unnamed_126
Caption: top of the list by performing an incremental enrichment analysis (Methods, see Supplementary Data 4–**5**)  Supplementary Data 5 Gene ontologies of brain disorder risk genes based on cMAGMA
Genes (43): ADSL, BIRC2, BRAF, CAPZA1, CARD16, CPT1A, CTU2, EDAR, FOXO3, FUOM, GZF1, HORMAD1, ITGB3, KDELR2, KIF18A, KIF20B, MAS1, MUC4, NCF2, NFIA, NFXL1, NKD2, NUDCD2, OPTN, PIM1, PINX1, PTK2B, PTPN6, PWP1, QARS1, SERP2, SETMAR, SQSTM1, SRC, TAF5, TAOK2, TGFA, THBS4, TIAM1, TLR9, TPRKB, VIP, YWHAH

Column: NIHMS1554664-supplement-Sup_DataSet_5.xlsx-GO_BD-Unnamed_127
Caption: top of the list by performing an incremental enrichment analysis (Methods, see Supplementary Data 4–**5**)  Supplementary Data 5 Gene ontologies of brain disorder risk genes based on cMAGMA
Genes (42): ACVR1C, ADAMTS7, ADCY7, ADRA2A, AICDA, AIP, ARHGEF2, ATP5MF, B3GAT3, BCL2L11, BLM, CENPE, CNNM4, CTSV, DLST, DYDC1, FGF1, GLYAT, GPM6A, HMGN1, IMMP1L, INAVA, IRX1, MLEC, NRG1, PARP1, PAX1, PDS5A, PIK3R1, PRKDC, PSMC2, PUS1, RGS2, RNF112, SETDB2, SMPDL3B, STK11IP, SUCLG2, TEN1, TNKS, YAP1, ZNF281

Column: NIHMS1554664-supplement-Sup_DataSet_5.xlsx-GO_BD-Unnamed_128
Caption: top of the list by performing an incremental enrichment analysis (Methods, see Supplementary Data 4–**5**)  Supplementary Data 5 Gene ontologies of brain disorder risk genes based on cMAGMA
Genes (42): ADORA1, AGO2, ALDH6A1, ANK3, ATP5PO, CARNS1, CKAP5, CRIP1, CXXC1, EN1, F12, FOXO1, GRIN2B, GXYLT1, H4C16, IAPP, IRX2, IVNS1ABP, KAT14, KCNB1, KIF21A, LARP4, LRIF1, MAPK14, NIBAN2, NSUN3, NUP98, PLAGL2, PRKCSH, PTGES3, RANBP6, RARS1, RASA1, RPS27A, RTEL1, SACK1A, SERPINH1, SIPA1L2, SPPL3, STRA6, TANK, TRMT61B

Column: NIHMS1554664-supplement-Sup_DataSet_5.xlsx-GO_BD-Unnamed_129
Caption: top of the list by performing an incremental enrichment analysis (Methods, see Supplementary Data 4–**5**)  Supplementary Data 5 Gene ontologies of brain disorder risk genes based on cMAGMA
Genes (39): ADAM8, ALDH2, APOE, ATP13A2, CCR2, CERS1, CMTR2, DBN1, DIS3L2, EIF6, EPHA1, EXT2, GAS2L3, GBP1, HENMT1, HESX1, IDO1, IL17A, MITD1, MRM3, MTHFD1L, NADSYN1, NEK10, NR1D1, POU2AF1, PPIL1, PRIM1, PTPRO, RGS4, RMDN1, SEPTIN7, SLPI, SMPD4, TATDN2, TCF7L2, TLCD3B, TRIM54, TRMO, ZNF217

Column: NIHMS1554664-supplement-Sup_DataSet_5.xlsx-GO_BD-Unnamed_130
Caption: top of the list by performing an incremental enrichment analysis (Methods, see Supplementary Data 4–**5**)  Supplementary Data 5 Gene ontologies of brain disorder risk genes based on cMAGMA
Genes (39): ACSM6, AMFR, CAST, CBX3, CD83, CDKN2A, CEBPB, CMTR1, CREB3L1, DAB2IP, DLAT, EPB41, EPO, ERCC6, FIP1L1, GABRA2, GAPDH, HCRTR2, HEYL, IRF3, KATNB1, LBX1, MRPS14, NDFIP1, NOP10, PIK3CA, PSMD9, PTPRJ, RNF144A, RPL24, SERP2, SLC2A1, SMC5, STK11, TDRD5, TRMT112, UCN, VAPB, WDR73

Column: NIHMS1554664-supplement-Sup_DataSet_5.xlsx-GO_BD-Unnamed_131
Caption: top of the list by performing an incremental enrichment analysis (Methods, see Supplementary Data 4–**5**)  Supplementary Data 5 Gene ontologies of brain disorder risk genes based on cMAGMA
Genes (40): ADAM23, AGRP, AMFR, APOA1, ATP5MGL, BCL11B, CCL21, CETN1, CNN3, DBH, DCLRE1A, ELK3, EXTL1, FBLL1, GJA1, GNB3, GPX1, GTF2H2, H2AZ1, HINFP, HNRNPA2B1, IRF4, KIFC3, LIAS, LSM6, MGAT5, MMP16, OXSM, PC, PRKCD, PTPRJ, RBP4, RIT2, RPS3, SELENOS, STAU1, TLR2, TRMT10C, UNC13A, VNN1

Column: NIHMS1554664-supplement-Sup_DataSet_5.xlsx-GO_BD-Unnamed_132
Caption: top of the list by performing an incremental enrichment analysis (Methods, see Supplementary Data 4–**5**)  Supplementary Data 5 Gene ontologies of brain disorder risk genes based on cMAGMA
Genes (39): ADAT2, AQP1, ATF4, AURKB, CCR6, CHCHD10, CNOT2, DAB2, DRC4, G3BP1, GFAP, GPSM1, HNRNPK, HOMER1, ITGB6, KPTN, LIG4, MC3R, MST1R, MTERF4, NAA11, NCK1, NUS1, OLAH, OVOL1, PITX2, PPARG, PPIG, PRICKLE1, RAB3GAP2, RIPK1, SMG5, SUZ12, TAOK2, TCP11, TGS1, TMPRSS3, TPI1, ZWINT

Column: NIHMS1554664-supplement-Sup_DataSet_5.xlsx-GO_BD-Unnamed_133
Caption: top of the list by performing an incremental enrichment analysis (Methods, see Supplementary Data 4–**5**)  Supplementary Data 5 Gene ontologies of brain disorder risk genes based on cMAGMA
Genes (40): ALKBH8, BBS2, CENPK, CRISP1, DISC1, DLG4, DPY19L4, FOXP2, GNPTAB, GRIA4, HNF4G, IL18BP, ING4, INS, ITGA4, ITGAV, ITGB1, KIF2B, LPCAT1, MC1R, METTL21C, MRPS2, NHP2, NMT2, NSUN3, OR2A4, PCCA, PPP1R15B, PSMC3, PTPA, RICTOR, S100B, SERPINF1, SP3, SRF, TIRAP, TNNT2, TYSND1, YRDC, ZBTB48

Column: NIHMS1554664-supplement-Sup_DataSet_5.xlsx-GO_BD-Unnamed_134
Caption: top of the list by performing an incremental enrichment analysis (Methods, see Supplementary Data 4–**5**)  Supplementary Data 5 Gene ontologies of brain disorder risk genes based on cMAGMA
Genes (38): ADARB1, ADRA2A, AMFR, APAF1, ATN1, C8A, CASP1, CDK2, CMTR2, ENO2, FEZF1, FUT6, GPS2, GRM1, HNRNPK, IL1B, LIPT2, LONRF1, MED28, MRM2, NPM1, PATL1, PNRC1, PRKDC, RELA, RTF1, SLC40A1, SNAP25, SOX9, SPTA1, SPTBN1, TCF12, TLR3, TPGS1, VEGFA, VEGFC, ZDHHC7, ZNF385A

Column: NIHMS1554664-supplement-Sup_DataSet_5.xlsx-GO_BD-Unnamed_135
Caption: top of the list by performing an incremental enrichment analysis (Methods, see Supplementary Data 4–**5**)  Supplementary Data 5 Gene ontologies of brain disorder risk genes based on cMAGMA
Genes (38): ACADS, ADAMTS12, APCS, ATP6V0D1, B3GNT7, CACUL1, CEP63, CERS3, DTX3L, EHMT1, ENPEP, ESRRA, GRIP1, GYS2, HJURP, HOXD13, IL1B, ITK, MMP14, MYL12B, MYO1F, NANOG, NCAPH, NUDT16, OTX2, PINX1, PNLDC1, PRKACG, RTN4, SH3RF2, SHANK2, SYT4, TBC1D20, THBS1, THUMPD2, TTLL11, TUBA1A, UNC45A

Column: NIHMS1554664-supplement-Sup_DataSet_5.xlsx-GO_BD-Unnamed_136
Caption: top of the list by performing an incremental enrichment analysis (Methods, see Supplementary Data 4–**5**)  Supplementary Data 5 Gene ontologies of brain disorder risk genes based on cMAGMA
Genes (38): ACSF3, ALOX5AP, CAMK2N1, CCL28, E2F8, FBXO11, FKBP15, FN1, GOLGA7B, HCFC2, HES3, IL12B, IRF3, KIF5A, KLHL40, KNTC1, LDHB, METTL6, MKKS, NGF, NKD1, PDE3B, PEX14, POLR2G, PPP3CA, PXDNL, RET, RGSL1, RHBDL2, SENP2, SETD2, SNAI1, SPPL2A, ST3GAL2, TEN1, TSFM, UBE2J2, ZNF219

Column: NIHMS1554664-supplement-Sup_DataSet_5.xlsx-GO_BD-Unnamed_137
Caption: top of the list by performing an incremental enrichment analysis (Methods, see Supplementary Data 4–**5**)  Supplementary Data 5 Gene ontologies of brain disorder risk genes based on cMAGMA
Genes (38): ADORA1, ATXN2L, C1QC, CD27, DEPDC7, DROSHA, E2F7, EXTL1, FAM110C, FOXA1, FRS2, GNAQ, IL6ST, KIDINS220, LACTB2, NAT2, NR1D1, NUP58, PRKCD, QTRT1, RIMKLA, RNF166, RTEL1, S100A8, SARDH, SETD3, SH2D6, SHC1, SMARCA4, ST8SIA1, TDP2, TET1, TRIM32, TXNDC9, UTRN, WRNIP1, ZBTB4, ZFHX3

Column: NIHMS1554664-supplement-Sup_DataSet_5.xlsx-GO_BD-Unnamed_138
Caption: top of the list by performing an incremental enrichment analysis (Methods, see Supplementary Data 4–**5**)  Supplementary Data 5 Gene ontologies of brain disorder risk genes based on cMAGMA
Genes (37): ACE, ALG2, APOBEC3G, CFHR4, CHPF, DALRD3, EDN2, GALNT14, HDLBP, HSF1, IL4, KCNE2, KMT5A, LMNA, LRPAP1, MAK, MAPK14, MYCN, MYH15, NAA11, NAB2, NOL3, NPTN, NR1D2, NRL, NUP85, PCBP1, PRDM5, PTPRK, PTPRR, SERPINI1, SPINK2, SSTR1, TBC1D15, UNC45B, UTP23, ZNF202

Column: NIHMS1554664-supplement-Sup_DataSet_5.xlsx-GO_BD-Unnamed_139
Caption: top of the list by performing an incremental enrichment analysis (Methods, see Supplementary Data 4–**5**)  Supplementary Data 5 Gene ontologies of brain disorder risk genes based on cMAGMA
Genes (36): ADAMTS13, ADGRB3, AFG3L2, APOBEC3A, ARHGAP9, ATP5F1E, B4GALT5, BCL2L11, CAPZA1, CARD14, CENPB, CFHR5, ETFBKMT, FOXJ1, GPLD1, IL5, KATNA1, LRRC51, LSM3, NCOA7, NKX3-1, NRG1, NSUN6, PFAS, PROP1, RAC2, RHOQ, SNCA, SNF8, SRP14, STAT6, SYVN1, TATDN1, TERT, UCN, ZDHHC5

Column: NIHMS1554664-supplement-Sup_DataSet_5.xlsx-GO_BD-Unnamed_140
Caption: top of the list by performing an incremental enrichment analysis (Methods, see Supplementary Data 4–**5**)  Supplementary Data 5 Gene ontologies of brain disorder risk genes based on cMAGMA
Genes (37): ALDH5A1, APOBEC3F, ARK2C, B4GALT3, BCL6, BRAF, CD96, CDK5, CDKN2A, CRK, DNAJB4, EPHA7, FARSA, GJB2, IGF1R, IL2RA, KAT6B, KLF16, LGALS8, LRP8, MCEE, NCKAP1L, NR2F1, PCSK7, PRMT3, SETD1B, SMAD3, SMN1, SMO, SYBU, TEK, TMEM201, TNFRSF11A, TRMT9B, VPS11, XRCC3, ZNF451

Column: NIHMS1554664-supplement-Sup_DataSet_5.xlsx-GO_BD-Unnamed_141
Caption: top of the list by performing an incremental enrichment analysis (Methods, see Supplementary Data 4–**5**)  Supplementary Data 5 Gene ontologies of brain disorder risk genes based on cMAGMA
Genes (36): AIPL1, AKT1, ALG8, ASCL3, B3GAT2, C5AR2, CAPRIN1, CD46, CD86, DACT1, DGKI, DUSP2, EIF2AK4, EXTL2, FBF1, FHL5, FURIN, GLYATL2, IGF2, KDM4B, MCRIP2, METTL21C, MYOT, NKX3-1, OMA1, PREX1, RET, REXO4, RPS3, SIK1, SIRT5, SMYD3, SSBP4, THY1, UBA7, VPS28

Column: NIHMS1554664-supplement-Sup_DataSet_5.xlsx-GO_BD-Unnamed_142
Caption: top of the list by performing an incremental enrichment analysis (Methods, see Supplementary Data 4–**5**)  Supplementary Data 5 Gene ontologies of brain disorder risk genes based on cMAGMA
Genes (36): ACSM5, ADCY4, AKT1, ARHGAP40, ATF3, B2M, BRPF1, CCNT1, CLOCK, CNNM4, DCP2, DDX56, DEAF1, EML3, EPM2A, GOT2, GRM5, KCNC2, MED23, NCK1, NCSTN, NPEPPS, NR1H2, OTOA, PLS1, POT1, PRDX1, PSMC2, RBP1, SETD4, SKIC8, SP2, ST6GALNAC6, TOPORS, TUT1, XCL1

Column: NIHMS1554664-supplement-Sup_DataSet_5.xlsx-GO_BD-Unnamed_143
Caption: top of the list by performing an incremental enrichment analysis (Methods, see Supplementary Data 4–**5**)  Supplementary Data 5 Gene ontologies of brain disorder risk genes based on cMAGMA
Genes (36): ACSM2A, ANKZF1, CAPN2, CDC25C, CKB, CNN3, CPT2, CSNK1D, DMRTA2, DST, ENDOD1, ETS1, FBLL1, GMNN, GTF2F1, HAT1, HIC1, ILF3, KCNB1, MAN2A1, MAP2K1, MGAT4B, MRPS7, NXNL2, PLK1, PRC1, RBM4, SEPTIN7, SMAD4, STX5, TBR1, THAP1, TUSC2, WHAMM, XCL2, ZNF668

Column: NIHMS1554664-supplement-Sup_DataSet_5.xlsx-GO_BD-Unnamed_144
Caption: top of the list by performing an incremental enrichment analysis (Methods, see Supplementary Data 4–**5**)  Supplementary Data 5 Gene ontologies of brain disorder risk genes based on cMAGMA
Genes (35): ADSS1, AKTIP, ALKBH7, AMFR, ANXA1, ASGR2, CALD1, CC2D1A, CCT2, CD53, CRHBP, DMRTC2, ESYT2, FOXP1, GPAT4, IFNAR2, JAKMIP1, KNSTRN, LIG4, MMP24, MSC, PLAA, PTF1A, PTK2, PYHIN1, RNPEPL1, SEC14L1, SLC27A1, SPOUT1, ST8SIA4, STT3B, TBX18, TIAM1, WDR5, ZC3H12C

Column: NIHMS1554664-supplement-Sup_DataSet_5.xlsx-GO_BD-Unnamed_145
Caption: top of the list by performing an incremental enrichment analysis (Methods, see Supplementary Data 4–**5**)  Supplementary Data 5 Gene ontologies of brain disorder risk genes based on cMAGMA
Genes (36): BCL2L11, BMAL1, CASQ1, CLPP, CPSF7, DCTN1, DNMT3L, FOXI1, GNPDA1, HAND1, HSPA4L, IHH, KIAA0319, LBP, LSM1, MMP14, NAPSA, NDEL1, NGDN, NKX3-1, NT5E, OBSL1, PIK3R1, PLA2G1B, PPL, PRKN, PRMT6, RACGAP1, RGS12, SYVN1, TGM7, TIPARP, TNFRSF21, UBA2, ZAP70, ZFPM1

Column: NIHMS1554664-supplement-Sup_DataSet_5.xlsx-GO_BD-Unnamed_146
Caption: top of the list by performing an incremental enrichment analysis (Methods, see Supplementary Data 4–**5**)  Supplementary Data 5 Gene ontologies of brain disorder risk genes based on cMAGMA
Genes (36): AGT, ALK, B3GALT2, CAMK2N1, CARM1, CETN3, CHCHD4, CREBRF, CRHBP, CRK, DMTN, EEF1AKMT2, ENDOG, FOXS1, GSC, ITGA4, ITPKA, MAP10, MIS18BP1, MRPS26, MYH15, NCOA5, NECTIN2, NPHP4, PCDH12, RCHY1, RGS13, ST18, SUB1, TARS3, THAP11, TJP2, UBC, ZC3H12D, ZDHHC1, ZNF385A

Column: NIHMS1554664-supplement-Sup_DataSet_5.xlsx-GO_BD-Unnamed_147
Caption: top of the list by performing an incremental enrichment analysis (Methods, see Supplementary Data 4–**5**)  Supplementary Data 5 Gene ontologies of brain disorder risk genes based on cMAGMA
Genes (36): ACTR2, ADCY9, AGPAT3, ANKRD1, AOPEP, APOE, B3GALNT2, BOC, CDC42EP1, CPA3, CTNNAL1, DHX9, DUSP19, EXD1, FSHB, IARS1, KAT2B, LOXL3, MEIS2, NEIL2, NOCT, NUP62, PCMTD2, PRDM16, PRDX5, RAB22A, RASGRP1, RNF180, SRR, STAT3, TEP1, TMC8, VCP, WWC1, ZBTB2, ZYX

Column: NIHMS1554664-supplement-Sup_DataSet_5.xlsx-GO_BD-Unnamed_148
Caption: top of the list by performing an incremental enrichment analysis (Methods, see Supplementary Data 4–**5**)  Supplementary Data 5 Gene ontologies of brain disorder risk genes based on cMAGMA
Genes (36): ACSL5, AHNAK, BIN3, BST2, CADPS, CCSAP, CLEC3B, CX3CR1, DCP1B, DYNLT2B, EDNRB, EPCAM, FOS, IL36R, LBX1, LCMT1, LYPD5, MCM3AP, MOS, MTF2, MYCN, PCSK9, PFKFB4, PRKAA1, PTGES2, RPS3, SAMD4B, SGO1, SHANK2, SLC66A3, SOX17, TCERG1, TPP1, TRAP1, USP6, ZBTB20
